Paper: PMC4162527
Gene lists read by software from the paper's tables and supplementary files (Rummagene). Names were converted to human gene symbols, whatever the organism studied; row order is not kept.

Column: v1.xml--Gene
Genes (6): HAX1, GFI1, WAS, ELANE, CSF3R, G6PC3
